Paper: PMC9688080
Source: Rummagene, which extracts columns of genes from supplementary tables. Genes are given as human symbols even where the study used another organism, and not in the table's order.

Column: cells-11-03538.nxml--Gene_Name
Caption: on comparing the protein expression intensities of three reference proteins for each organelle/cellular compartment (**Table 3**)  Abundance levels of marker proteins for endosomes, lysosomes, ribosomes and stress granules in NMGs of CTRL and DLB casesRAB5CRAB7AEEA1LAMP1SCARB2CTSDRPS9RPS7RPL3PABPC1G3BP1eIF4G1
Genes (11): PABPC1, EEA1, CTSD, LAMP1, RPS9, RPS7, RAB5C, SCARB2, RAB7A, G3BP1, RPL3
